Paper: PMC5054533
Source: Rummagene, which extracts columns of genes from supplementary tables. Genes are given as human symbols even where the study used another organism, and not in the table's order.

Column: srep34949-s2.xls-Supplemental_Table_2-Supplemental_Table_2_-_Variance_in_112-gene_signature_across_data_sets
Caption: Supplementary Information
Genes (107): ADAMDEC1, ADIRF, ANXA4, ARID1A, ARID3A, ASRGL1, BMS1, C5AR1, CD55, CDA, COL1A2, COL3A1, COL4A1, COL4A2, COMP, CPM, CRABP2, CRYAB, CRYM, CST6, CTHRC1, CXCL10, CXCL11, CXCL17, CXCL9, CYP1B1, CYP4B1, CYTIP, DEFB1, EEF1A2, EPCAM, ERBB2, FGFR3, FOLR1, FOXO1, FXYD2, GALE, GGT1, GLRX, GPC3, GPX3, HCLS1, HGD, HMGA2, HMOX1, HNF1B, HSPA2, IDO1, IGFBP1, IGFBP3, IL6, ISG15, ITM2B, KDELR3, KIF1A, KIF3B, LAMB1, LAMC1, LBP, LITAF, LMAN2, LPCAT3, LY6D, MAL, MCAM, MFAP5, MIF, MITF, MMP7, MSLN, MYCN, MYOC, NAPSA, NDRG1, NID2, NNMT, NR1H4, NRIP1, ORM1, PAX8, PCCA, PDXK, PLS3, PPL, PTHLH, PTPRM, PVR, RAB9A, RBP4, RBPMS, S100A6, SLC6A12, SLPI, SOD2, SORL1, SPP1, STC1, TCN2, TFPI2, TIMP2, TOB1, TP53, UCHL1, VAT1, VCAN, WARS1, WT1
